Source: Rummagene, which extracts columns of genes from supplementary tables. Genes are given as human symbols even where the study used another organism, and not in the table's order.

Genes (5): BUB1B CCNB1 CDC20 CDC7 MCM3
Column: 7897346.f1.docx-1-Gene; 7897346.f1.docx-2-Gene
Caption: Supplementary Table 1: 161 upregulated differential expressed genes in GSE45436, GSE55092, GSE60502, and GSE84402 profiles. Supplementary Table 2: overall survival of HCC patients based on BUB1B, CCNB1, CDC7, CDC20, and MCM3 alterations. Supplementary Table 3: disease-free survival of HCC patients based on BUB1B, CCNB1, CDC7, CDC20, MCM2, and MCM3 alterations  Click here for additional data file

Paper: PMC6186344
